Paper: PMC12350127
Gene lists read by software from the paper's tables and supplementary files (Rummagene). Names were converted to human gene symbols, whatever the organism studied; row order is not kept.

Column: SupplementaryFile3.docx-0-Genes
Genes (6): ADRB1, CCR7, FAS, ICOS, PDCD1, SELL
